Paper: PMC4694948 (part 2 of 2)
Gene lists read by software from the paper's tables and supplementary files (Rummagene). Names were converted to human gene symbols, whatever the organism studied; row order is not kept.

Column: oncotarget-06-26729-s006.xlsx-UP_in_qHSC-Genes_downregulated_during_activation_of_human_HSCs
Caption: (3.6%) genes, with the latter ones being mainly linked to the ECM (Figure 3A–3C, **Supplementary Table S6**)
Genes (1179): A1CF, AADAC, ABCC2, ABCG1, ABCG2, ABCG5, ABHD3, ABHD6, ABI3, ACCS, ACE, ACKR5, ACP5, ACRBP, ACSL5, ACSM3, ACSM5, ACSS1, ACVR1B, ACVR2B, ACVRL1, ADA2, ADAM15, ADAMTS4, ADAMTS9, ADAP1, ADCY4, ADGRB1, ADGRG1, ADGRG3, ADH1A, ADPRH, ADRA2B, AFAP1L1, AFDN, AFM, AGFG2, AGMO, AGT, AHSG, AIF1, AIF1L, AKAP1, AKR1C4, ALB, ALDH2, ALDH3A2, ALDH5A1, ALDH8A1, ALDOB, ALOX5AP, AMBP, AMN1, ANGEL1, ANGPT2, ANGPTL3, ANKRD10, ANKRD44, ANKRD55, ANXA2R, ANXA9, AOC3, AP1M2, APCS, APOA1, APOA2, APOB, APOBEC3D, APOC1, APOC2, APOC3, APOE, APOF, APOH, APOL4, APOL6, APP, AQP3, AQP7, ARAP3, ARGLU1, ARHGAP26, ARHGAP27, ARHGAP31, ARHGAP45, ARHGAP9, ARHGDIB, ARHGEF15, ARHGEF35, ARID5A, ARL15, ARRB1, ASB9, ASGR2, ASPG, ASRGL1, ATF7IP2, ATG16L2, ATG9B, ATP1A1, ATP1B2, ATP2A3, AZGP1, B2M, B3GNT5, BAAT, BATF2, BCAM, BCL2L11, BCL6B, BEGAIN, BHLHE40, BKGD, BMF, BMP2, BMPER, BMPR2, BMX, BTG1, BTNL3, BTNL9, C11orf71, C1QB, C1QTNF5, C1QTNF6, C1orf115, C2, C20orf173, C2CD4B, C2CD4C, C2orf72, C3AR1, C3orf22, C4A, C4B, C5, C5AR2, C7, C9, CA2, CALCRL, CAPS, CARD10, CARD8, CASKIN2, CASP10, CASP12, CAT, CATIP, CBFA2T3, CBX2, CC2D2B, CCDC149, CCDC198, CCDC69, CCDC88C, CCL14, CCL15, CCL21, CCL23, CCL3, CCL5, CCM2L, CCNJL, CCNP, CD163, CD1D, CD209, CD24, CD2AP, CD302, CD34, CD37, CD40, CD5L, CD74, CD83, CD84, CD93, CDC14A, CDC50B, CDH15, CDH23, CDH5, CDHR5, CDO1, CEACAM1, CEBPA, CEBPE, CEP290, CES1, CFAP46, CFHR2, CFLAR, CGN, CGNL1, CHD7, CHKA, CHMP4C, CHRNA5, CHRNA9, CHST4, CIMAP1A, CLDN17, CLDN23, CLDN4, CLDN5, CLEC14A, CLEC17A, CLEC1A, CLEC7A, CLIC2, CLIC5, CLK1, CLTRN, CMIP, CMKLR1, CMPK2, CMTM7, CMTM8, CNKSR1, CNTFR, COQ8A, CPA3, CPB2, CPLX1, CPM, CPNE2, CPVL, CR1, CR1L, CRACDL, CRHBP, CRYGS, CSF1R, CSF3R, CTSE, CTSS, CWF19L2, CX3CL1, CXCL16, CXCL2, CXCL9, CXCR4, CYBB, CYP27A1, CYP2A13, CYP2A6, CYP2A7, CYP2B6, CYP2C9, CYP3A5, CYP4F11, CYP7B1, CYRIA, CYSLTR1, CYSLTR2, CYTH1, CYYR1, DAPK2, DCAF4L2, DCAF6, DCHS1, DDX11, DDX3Y, DDX60, DEDD, DEFB1, DEFB113, DENND11, DENND2A, DGKE, DGKG, DGLUCY, DIO1, DIP2B, DIPK2B, DKK2, DMTN, DNAAF1, DNAAF11, DNAJB13, DNASE1L3, DOCK4, DOCK6, DOCK8, DOCK9, DPYS, DRD3, DUSP23, DUSP6, DYNC1I2, EBF4, ECHDC3, ECSCR, EDN1, EDNRB, EEPD1, EFNA1, EFNB2, EFR3B, EGFL7, EGFL8, EGLN3, EGR2, EGR4, EHF, ELF3, ELFN1, ELK3, ELMO1, EMCN, EML1, ENPP2, ENTPD1, ENTPD8, EPB41L4A, EPC1, EPCAM, EPHB4, ERG, ERICH5, ESAM, ESRP2, ETS1, ETS2, EVA1C, EXOC3L1, EXOC3L2, EXOC6, F11, F11R, F12, F7, F8, F9, FAM110A, FAM110D, FAM117A, FAM117B, FAM167B, FAM221A, FAM241A, FAM78A, FAT4, FBN3, FCER1G, FCGR3A, FCGR3B, FCN2, FCN3, FERMT3, FES, FEV, FGA, FGB, FGD5, FGF12, FGFR3, FGFR4, FGG, FGL1, FILIP1, FIMP1, FIZ1, FKBP1A, FKBP1C, FLOT1, FLT1, FLT4, FOLH1, FOS, FOSB, FOXA1, FOXN2, FOXO1, FPR3, FRAT1, FREM1, FREY1, FRMD3, FRMD4B, FRS3, FRYL, FTCD, FUT1, FUT5, FXYD2, FXYD6, FYB1, GABBR1, GABRD, GABRR2, GAL3ST2, GALM, GALNT14, GALNT18, GAS7, GATM, GBP4, GBP5, GC, GCA, GCH1, GCNT2, GDPD3, GDPGP1, GGTA1, GHSR, GIMAP1, GIMAP2, GIMAP4, GIMAP5, GIMAP6, GIMAP7, GIMAP8, GIPC2, GIPC3, GIT1, GJA4, GJB1, GJB4, GLI4, GLTPD2, GMFG, GNA14, GNG11, GNG4, GNG7, GNMT, GOLGA6L7, GP6, GPD1L, GPM6A, GPR151, GPR4, GPRC5C, GPT, GPX2, GRAMD1C, GRAP, GRAPL, GRB10, GSDMD, GUCY1A1, H2BC21, HABP2, HAPLN2, HARS1, HAVCR2, HBEGF, HDHD3, HECW2, HELT, HERC5, HES1, HES5, HGD, HHEX, HID1, HIP1R, HKDC1, HLA-DMA, HLA-DPB1, HLA-DQA1, HLA-DRA, HLA-DRB1, HLA-DRB3, HLA-DRB4, HLA-DRB5, HLA-E, HLA-F, HLF, HMGCLL1, HMHB1, HMX3, HNF1B, HNF4G, HNRNPM, HOMER2, HP, HPGD, HPN, HRG, HS3ST1, HSD17B1, HSD17B11, HSD17B6, HSPA12B, HSPA1A, HSPA1B, HVCN1, HYAL1, HYAL2, ICA1, ICAM2, ICAM4, ID1, ID2, ID3, IFI27, IFI44, IFI44L, IFITM2, IFNAR2, IGSF6, IKZF1, IL10RA, IL16, IL27RA, IL2RG, IL33, IL3RA, IL4R, INHBB, INPP1, INPP5D, INSR, IPO11, IQGAP2, IRF7, IRF8, ITGA9, ITGAL, ITGAM, ITGB4, ITIH1, ITIH2, ITIH4, ITM2A, ITPKB, ITSN2, JAG2, JAK3, JPH3, JPH4, JUN, JUP, KALRN, KANK3, KAT6A, KBTBD2, KCNA3, KCNA6, KCNAB3, KCNE5, KCNJ15, KCNJ16, KCNJ2, KCNK5, KCNQ1, KCNQ2, KDR, KHK, KIAA1328, KIF13B, KIF17, KIF26A, KIR2DL5A, KIR2DL5B, KIR3DL3, KLB, KLF1, KLF15, KLF4, KLF8, KLHL3, KLK12, KLKB1, KLRG1, KMT5C, KNG1, KRT8, L3MBTL4, LAD1, LAMC3, LAP3, LBX2, LCN2, LCP1, LCP2, LDB2, LECT2, LEPR, LFNG, LGALS4, LGALS9, LGALS9B, LGALS9C, LHX5, LHX6, LILRB3, LILRB5, LINGO1, LIPC, LIPE, LIPN, LLGL2, LMNTD2, LMO2, LPAR6, LPCAT3, LRATD2, LRFN1, LRIG3, LRP5, LRRC45, LRRC70, LRRC8B, LRRC8C, LRRTM2, LRTM1, LTF, LY75, LY86, LYG2, LYL1, LYVE1, LYZ, MAB21L2, MADCAM1, MADD, MAFB, MAGEC3, MAL2, MAOB, MAP2K6, MAPK11, MARCKSL1, MAST4, MBOAT1, MCC, MCF2L, MCTP1, MDK, MECOM, MEF2C, MERTK, MFNG, MFRP, MGAT4A, MGAT5B, MGST2, MIA2, MLKL, MLXIPL, MMP15, MMRN1, MMRN2, MNDA, MOB2, MPV17L, MRC1, MRO, MS4A4A, MS4A6A, MS4A7, MSL2, MT1G, MT1H, MTF2, MTM1, MUC2, MUTYH, MVB12B, MYBPC3, MYCN, MYCT1, MYL3, MYO18A, MYO7B, MYOM2, MYORG, MYRIP, MYT1, NAB1, NAP1L2, NAPRT, NCF1, NCOA7, NDRG2, NEIL1, NEK3, NFATC1, NFATC2, NFKBIA, NGEF, NHERF1, NID1, NKAIN1, NKG7, NKX1-2, NKX6-3, NLRP6, NNAT, NOD1, NOL4L, NOP53, NOS3, NOSTRIN, NOTCH1, NOTCH4, NOVA1, NOVA2, NOXO1, NPFFR1, NPL, NPNT, NPR1, NPY1R, NR1H4, NR4A2, NR4A3, NR5A2, NRAP, NRARP, NRG3, NRN1, NRN1L, NRROS, NSUN6, NTMT2, NTS, NUDT10, NUDT14, NUDT3, NXF3, NYNRIN, OAS1, OASL, ODAD3, OIT3, OLFM1, OR2A14, OR2AT4, OR4D11, ORM1, ORM2, OSBP2, OTULINL, P2RY13, P2RY8, PAH, PAIP2B, PALD1, PALMD, PANK1, PAPLN, PARM1, PARP14, PAX1, PBX2, PCDH12, PCDH17, PCDHA1, PCDHA10, PCDHA11, PCDHA12, PCDHA13, PCDHA2, PCDHA3, PCDHA4, PCDHA5, PCDHA6, PCDHA7, PCDHA8, PCDHAC1, PCDHAC2, PCDHB11, PCDHB13, PCDHB16, PCDHB5, PCSK4, PDE2A, PDE3B, PDE4B, PDE4D, PDE8A, PDGFB, PDK4, PDLIM1, PDZD2, PDZK1, PECAM1, PGCKA1, PHACTR1, PHKA2, PHOSPHO1, PIK3AP1, PIK3C2A, PIK3C2B, PIK3CG, PIK3R6, PILRA, PILRB, PIM3, PITPNC1, PKN3, PLA1A, PLA2G7, PLCB2, PLCG2, PLCH2, PLEK, PLEKHG1, PLEKHG5, PLG, PLGLB2, PLIN5, PLPP3, PLSCR1, PLVAP, PLXNA2, POMC, PON1, PON3, POR, POU3F3, POU3F4, POU5F1, PPARG, PPFIA3, PPP1R16B, PPP1R1A, PPP1R9A, PPP2R5A, PPT2, PRAP1, PRCP, PRDM11, PREX1, PREX2, PRG2, PRKAR2B, PRKCH, PRKCQ, PRKD2, PRMT2IP, PROC, PRODH2, PROX1, PRR29, PRTG, PRXL2A, PSD, PSG7, PTCH1, PTCRA, PTP4A3, PTPRB, PTPRC, PTPRE, PTPRG, PTPRN2, PZP, RAB17, RAB37, RAB3C, RAB42, RALB, RALGAPA2, RALGDS, RAMP2, RAMP3, RAP1GAP, RAPGEF1, RAPGEF3, RAPGEF4, RASAL3, RASGEF1B, RASGRP2, RASGRP3, RASGRP4, RASIP1, RASSF5, RBM47, RBP1, RBP4, RBP5, RBP7, RCBTB2, RCSD1, RDX, REC8, REEP1, REEP6, REL, REPIN1, REPS2, RESF1, RFK, RFTN2, RGL3, RGS12, RGS18, RGS2, RHOJ, RIPK3, RMND5A, RNASE1, RNASE4, RNF125, RNF144A, RNF144B, RNF168, RNF44, ROBO4, RPGR, RPH3AL, RPS6KA5, RSAD2, RSPH10B, RTN4RL1, RUNX1T1, S100A16, S100A8, S100A9, S1PR1, SACK1B, SAMSN1, SASH3, SAV1, SCAMP5, SCARB1, SCARF1, SCGB3A1, SCN4A, SDCBP2, SEBOX, SEC14L1, SELENON, SELL, SELP, SEMA3F, SEMA3G, SEMA4A, SEMA4C, SEMA4D, SEMA6A, SEMA6B, SEMA6C, SEPHS2, SERPINA1, SERPINA11, SERPINA3, SERPINA4, SERPINC1, SERPIND1, SERPING1, SFMBT2, SFRP5, SGK2, SH2D3C, SH3BGRL2, SH3TC1, SHANK3, SHC2, SHE, SHROOM1, SHROOM4, SIGIRR, SIGLEC1, SIGLEC7, SIPA1L2, SKAP1, SKIDA1, SLAIN1, SLC10A1, SLC11A1, SLC12A1, SLC12A7, SLC13A2, SLC15A1, SLC16A13, SLC16A14, SLC18B1, SLC22A1, SLC25A25, SLC25A37, SLC27A3, SLC2A7, SLC37A2, SLC39A5, SLC40A1, SLC43A1, SLC44A5, SLC46A3, SLC5A4, SLC5A9, SLC9A9, SLCO2A1, SLX4IP, SMAD6, SMAD7, SNCAIP, SNCG, SNED1, SNN, SNRK, SORL1, SOX13, SOX17, SOX18, SOX4, SOX7, SPARCL1, SPATA13, SPATA6, SPDYE4, SPI1, SPN, SPOP, SPP1, SPTLC2, SRL, SRSF4, SSX7, ST14, ST3GAL4, ST3GAL6, ST6GAL1, ST6GALNAC3, ST8SIA4, ST8SIA6, STAB1, STAC3, STAP2, STARD3, STARD8, STAT3, STAT5A, STIM2, STOM, SULT1A3, SULT1A4, SYK, SYNE2, SYT15, TAF1C, TAL1, TAMALIN, TAOK2, TBC1D30, TBC1D8, TBX21, TBXA2R, TBXAS1, TC2N, TCAP, TCF15, TCF23, TCF4, TCIM, TDRP, TEAD4, TF, TFF3, TFR2, TGFBR2, TGFBR3, TGIF2, THSD7A, TIE1, TIMD4, TIPE1, TIPE2, TLR4, TLX2, TM4SF1, TM4SF18, TMC6, TMC7, TMCC3, TMCO6, TMEM139, TMEM150C, TMEM176A, TMEM176B, TMEM200C, TMEM204, TMEM205, TMEM255B, TMEM273, TMEM37, TMTC1, TNF, TNFRSF10C, TNFRSF14, TNFSF10, TNFSF9, TNIP2, TNNI2, TNP2, TPCN2, TPRKB, TPSAB1, TPSB2, TREM2, TRIB1, TRIL, TRIM15, TRIM47, TRIM75, TSPAN12, TSPAN14, TSPAN15, TSPAN18, TSPAN7, TSPOAP1, TTR, TTYH2, TUBB1, UBD, UBE2J1, UGT1A1, UGT1A10, UGT1A3, UGT1A4, UGT1A5, UGT1A6, UGT1A7, UGT1A8, UGT1A9, UGT2B10, UGT2B4, UGT2B7, UNC13D, UNCX, UPK2, UPP1, USHBP1, VAMP8, VASH1, VAV3, VCAM1, VIL1, VMO1, VSIG2, VSIR, VTN, VWF, WAS, WASHC1, WDFY4, WNT11, WSCD1, WWTR1, XCL1, XCL2, YPEL2, ZBP1, ZBTB32, ZBTB46, ZDHHC14, ZFTA, ZNF101, ZNF114, ZNF124, ZNF141, ZNF22, ZNF296, ZNF345, ZNF366, ZNF394, ZNF467, ZNF486, ZNF521, ZNF550, ZNF608, ZNF616, ZNF662, ZNF692, ZNF704, ZNF709, ZNF711, ZNF75D, ZNF768, ZNF792, ZNF91

Column: oncotarget-06-26729-s006.xlsx-UP_in_aHSC-Genes_upregulated_during_activation_of_human_HSCs
Caption: (3.6%) genes, with the latter ones being mainly linked to the ECM (Figure 3A–3C, **Supplementary Table S6**)
Genes (724): AARS1, ABHD15, ABHD4, ABHD5, ACSF2, ACTA2, ACTG2, ACTN1, ADAM12, ADAM19, ADAM23, ADAM9, ADAMTS12, ADAMTS2, ADCY6, ADH5, AFAP1, AGAP1, AJUBA, AK5, ALCAM, ALDH1B1, ALDH1L2, ALDOA, ALPK2, AMIGO2, AMMECR1, AMZ2, ANKIB1, ANKRA2, ANKRD1, ANKRD13A, ANLN, ANP32E, ANTXR1, ANTXR2, ANXA1, ANXA6, AP3S1, APBA2, ARHGAP10, ARHGAP24, ARID5B, ARMC9, ARMCX2, ARNT2, ARPC1A, ARRDC4, ARSJ, ASB1, ASNS, ASPH, ATIC, ATP2B4, ATP6AP2, ATP6V1D, ATP8B1, ATXN1, AURKA, AXL, AZI2, B4GALT4, BACE1, BAG2, BASP1, BBS7, BCAR3, BCAT1, BDNF, BEX1, BHLHE41, BMPR1A, BNC2, BNIP3, BPGM, BST1, BUB3, C10orf88, C12orf75, C1GALT1, C1orf122, C5orf46, CA12, CACNA2D1, CALD1, CALU, CAMK2D, CAP2, CAPN2, CARMIL1, CCDC6, CCDC80, CCDC92, CCDC9B, CCL2, CCNA2, CCNB1, CCND1, CCNG1, CD248, CD276, CDCA7L, CDCP1, CDH11, CDH13, CDH2, CDH6, CDK14, CDK6, CDK7, CDKN2A, CDKN2B, CELF2, CELSR2, CEMIP, CENPE, CENPF, CEP126, CEP15, CEP170, CEP55, CERCAM, CERKL, CFAP300, CHIC2, CHML, CHPF, CHPF2, CHPT1, CHRM2, CITED2, CKAP2, CKAP4, CKS2, CLHC1, CLIC4, CLIP3, CLIP4, CLMP, CLVS1, CMKLR2, CNEP1R1, CNIH4, CNN1, CNTNAP1, COL12A1, COL16A1, COL1A1, COL1A2, COL4A1, COL4A2, COL4A5, COL5A1, COL5A2, COL8A1, COMMD8, COPRS, COPZ2, CORO1C, CPA4, CREB3L1, CRMP1, CRY1, CSGALNACT2, CSRP1, CSRP2, CYB5R2, CYP1B1, DCBLD1, DCBLD2, DCPH1, DCUN1D5, DDAH1, DDB2, DDR1, DDR2, DESI2, DHX29, DIAPH3, DIPK1A, DKK3, DLAT, DLG5, DNAH11, DNAJC21, DNAJC25, DNM1L, DOCK11, DOCK5, DOCK7, DOK5, DPCD, DSEL, DST, DSTN, DTD2, DTWD1, DUSP14, DYNLT1, DYRK2, DZIP1, EDIL3, EEA1, EFEMP2, EHD2, EIF5A2, ELMOD2, EMC1, ENAH, ENO2, EPG5, ERCC1, ERO1A, ETAA1, ETV5, EXT1, EXTL2, F3, FABP3, FADS3, FAM114A1, FAM162A, FAP, FARP1, FAS, FAT1, FBN1, FBXL12, FBXO30, FBXO32, FGF1, FGF2, FGF5, FGF7, FHL2, FHOD3, FIBIN, FKBP10, FKBP14, FLNC, FN1, FOXD1, FRMD6, FST, FSTL1, FTSJ1, FUNDC1, FZD2, FZD7, GALNT5, GBE1, GCC1, GDF5, GJA1, GLI3, GLIPR1, GLIS2, GLRB, GLT8D1, GMFB, GMPPB, GNG12, GNPNAT1, GOLGA5, GON7, GOPC, GPR176, GPR39, GPX8, GRAMD2B, GREM1, GRSF1, GSKIP, GTF2H5, GXYLT2, GYG1, GYS1, HAS2, HAUS8, HBS1L, HDAC3, HDDC2, HEATR5A, HERC4, HHIP, HIF1AN, HIVEP1, HK1, HK2, HOXB7, HSPB6, HSPB7, HYCC1, IAH1, IFT46, IFT57, IFT80, IL6, ING2, INHBA, INPP4B, INPP5F, IPO5, ITGA11, ITGA2, ITGA3, ITGA4, ITGA7, ITGAV, ITGB1, ITGB5, JADE1, JAZF1, KCND2, KCNE4, KCNMA1, KCTD20, KCTD9, KDELR3, KHDRBS3, KIF20A, KIF23, KIF3A, KIRREL1, KLHL21, KLHL42, KRT18, LACC1, LAMB1, LAMC1, LARP6, LASP1, LAYN, LBH, LDOC1, LGALS1, LGALS3, LIMS1, LMCD1, LMO7, LMOD1, LNPK, LOX, LOXL1, LOXL3, LOXL4, LPAR1, LRP1, LRP11, LRRC17, LRRC2, LRRC8D, LSM5, LTBP1, LTBP2, LTO1, LURAP1L, LYPD1, MAGED1, MAN2A1, MAN2B2, MAP1A, MAP1B, MAP1LC3B, MAP3K20, MAP3K7CL, MAP4, MAP7D3, MAP9, MAPK10, MARCHF4, MARCHF5, MASTL, MCFD2, MCUB, ME1, MEGF8, MFAP5, MGARP, MICAL1, MICAL2, MLLT11, MLLT3, MMP1, MMP2, MMP24, MN1, MORF4L2, MORN2, MOSPD1, MOXD1, MPRIP, MR1, MRC2, MSANTD3, MSRB3, MTCL1, MTHFD1L, MTHFD2, MXRA7, MXRA8, MYEF2, MYLK, MYO1B, MYO1D, MYO5A, MYOF, MZT1, NABP1, NANS, NAT14, NAV1, NBEAL1, NCEH1, NCKAP5, NCS1, NECAB1, NEFM, NEGR1, NEK1, NEO1, NEXN, NFASC, NFIX, NGF, NHS, NIBAN2, NID2, NIPAL3, NLRP10, NMD3, NOTCH2, NREP, NRIP3, NRXN3, NT5DC2, NT5E, NTM, NUDT11, NUDT15, NUDT6, NUP93, OCRL, OGFOD1, OGFRL1, OLFML3, OPTN, OSR1, OSTC, OXCT1, OXSR1, P3H4, P4HA1, P4HA2, PACSIN3, PAG1, PALLD, PAMR1, PAPPA, PARVA, PAWR, PCDH18, PCNX2, PCOLCE2, PDCD1LG2, PDE4DIP, PDGFC, PDGFRA, PDGFRL, PDK1, PDLIM2, PDZD11, PDZRN3, PEG10, PFKP, PFN2, PGAM1, PGBD3, PGM3, PHF13, PHLDA1, PHLDA3, PIGK, PIGX, PIP4P2, PKM, PLA2G4A, PLAGL1, PLAT, PLAU, PLOD1, PLPPR4, PMAIP1, POGLUT2, POPDC1, POSTN, PPME1, PPP1R3C, PPP1R7, PPP2R3A, PRAF2, PREPL, PRKCA, PROSER3, PRPH2, PRR16, PRRC1, PRRX1, PRSS12, PRUNE2, PSD3, PSMD9, PTGIR, PTPN13, PTPRF, PTX3, PXDN, PXYLP1, PYGO1, QSOX1, RAB23, RAB32, RAB34, RAI14, RBBP7, RBM24, RBPJ, REEP2, REXO2, RGMB, RGS4, RHOBTB3, RHOQ, RIOK2, RND3, RNF182, RNF24, ROR2, RRAS2, RRM2, RRM2B, RSRC1, RTL8C, RTN4, RUNX1, RWDD2A, S100A6, S1PR3, SACS, SAMD4A, SCFD1, SCN8A, SCN9A, SCRN1, SCRN3, SDC4, SEC13, SEC23A, SEC24D, SEMA3B, SEMA3C, SEMA7A, SEPTIN11, SEPTIN8, SERTAD4, SFRP1, SGIP1, SGMS2, SGPP1, SGTB, SH3BP4, SH3PXD2A, SH3RF1, SHROOM3, SKIC3, SLC15A4, SLC16A2, SLC16A3, SLC16A4, SLC1A1, SLC1A5, SLC20A1, SLC20A2, SLC24A5, SLC25A51, SLC2A1, SLC35D1, SLC35E1, SLC35F5, SLC39A13, SLC39A6, SLC4A7, SLC5A3, SLC6A8, SLC7A11, SLC7A5, SLC8A1, SLC9A7, SLC9D1, SMARCA1, SMIM3, SMPD1, SMS, SMURF2, SNAPC1, SNX7, SOCS5, SPEG, SPOCD1, SPOCK1, SPRED1, SRPX2, SSH1, SSR3, STAC, STC2, STK17A, STK17B, STK39, STMP1, STRAP, STX2, STXBP5, SUSD5, SVEP1, SWI5, SYNJ2, TAF9, TBC1D2, TBC1D8B, TBX4, TCEAL7, TCEAL8, TEAD1, TEAD3, TFRC, TGFB1I1, TGFBI, THBS1, THOC5, THSD4, THY1, TICAM2, TIGAR, TIMM22, TIMP1, TMED7-TICAM2, TMEM117, TMEM158, TMEM167A, TMEM200A, TMEM237, TMEM263, TMEM43, TMEM98, TNC, TNFRSF11B, TNS3, TP53BP2, TPBG, TPGS2, TPI1, TPM1, TPM2, TRAF5, TRAK1, TRAM2, TRIM32, TRIM59, TRIO, TRIP6, TRPC4, TRPV2, TSEN15, TSLIG3A, TSPAN5, TSPYL5, TTC7A, TTL, TUBB3, TUBB6, TUSC3, TWIST1, TWIST2, TYMS, UAP1, UBASH3B, UBE2E2, UBE2V2, UBXN2B, UCHL1, UGCG, UGP2, ULBP2, UNC119B, USO1, USP53, VASN, VCL, VEGFA, VEGFB, VEPH1, VGLL3, VLDLR, VTA1, WASF1, WASHC3, WDR41, WEE1, WSB2, XPOT, YAP1, YKT6, ZBTB38, ZDHHC2, ZDHHC4, ZDHHC7, ZFHX4, ZHX3, ZMAT3, ZNF281, ZNF469, ZNF703, ZUP1

Column: oncotarget-06-26729-s002.xlsx-HEP-specific-HEP-specific_genes_N_923
Caption: and 72 annotated genes selectively expressed in HEPs, HSCs and LSECs respectively (Figure 1A; **Supplementary Table S1**)
Genes (869): A1BG, AADAC, AARS1, ABAT, ABCA1, ABCA5, ABCA6, ABCB10, ABCB11, ABCB4, ABCB6, ABCC2, ABCC6, ABCD3, ABCG5, ABCG8, ABHD13, ABHD15, ABHD3, ABTB2, ACAA1, ACAA2, ACAD11, ACADS, ACADSB, ACADVL, ACAT1, ACOT1, ACOT12, ACOT13, ACOT2, ACOX1, ACOX2, ACSF2, ACSM2A, ACSM2B, ACSM5, ACSS2, ACSS3, ACTR3C, ACY1, ACY3, ADAMTSL3, ADGRD1, ADGRG6, ADGRV1, ADH5, ADHFE1, AFM, AGL, AGMAT, AGMO, AGTR1, AGXT2, AHSG, AIG1, AJUBA, AK3, AKAP1, AKR1C4, AKR7A2, ALAS1, ALCAM, ALDH1B1, ALDH2, ALDH3A2, ALDH4A1, ALDH5A1, ALDH6A1, ALDH7A1, ALDH8A1, ALDOC, ALG14, ALKBH7, AMACR, AMN, AMT, ANGPTL3, ANKEF1, ANKRD28, ANXA10, APMAP, APOA1, APOA5, APOC4, APOE, APOF, APOH, APOM, AQP11, ARHGEF10L, ARHGEF26, ARHGEF5, ARSL, AS3MT, ASGR1, ASPDH, ATP2B2, ATP7B, ATRN, BAAT, BBOX1, BCKDHB, BDH1, BKGD, BLTP3B, BPHL, BTBD16, BTD, C11orf52, C17orf58, C19orf12, C1QTNF3, C1RL, C1S, C2, C20orf202, C2orf72, C5, C6, C8A, C8B, C8G, C8orf82, CA2, CA5A, CAAP1, CAMK2N1, CAMSAP3, CAT, CBR4, CCDC125, CD302, CD5L, CDH1, CDH2, CDHR2, CDHR5, CDO1, CEBPA, CEP43, CERS2, CFAP126, CFHR2, CFHR3, CFHR4, CGN, CGREF1, CHPT1, CHST13, CIAO2A, CIDEB, CISH, CLC, CLCN5, CLDN1, CLDN12, CLDN14, CLPX, CLU, CLYBL, CMAS, CMBL, CNGA1, COBL, COL10A1, COL18A1, COPZ2, COQ5, COX11, CPB2, CPEB4, CPVL, CRB3, CRLS1, CROT, CRYL1, CRYM, CRYZ, CTH, CUX2, CYB5A, CYP27A1, CYP2A13, CYP2A6, CYP2A7, CYP2C9, CYP2D6, CYP2D7, CYP2J2, CYP39A1, CYP3A43, CYP3A5, CYP4A11, CYP4A22, CYP4F11, CYP4F12, CYP4F2, CYP4F3, CYP4V2, CYP51A1, CYP8B1, DBI, DCUN1D1, DCXR, DDC, DDO, DECR1, DECR2, DEFB105A, DEFB105B, DERA, DGAT2, DHCR7, DHRS4, DHRS4L2, DHRS7, DHTKD1, DIO1, DIPK1A, DMD, DMGDH, DNAH14, DNAH5, DNAJA3, DNAJC19, DNAJC22, DNAJC25, DOP1A, DPYD, DPYS, DST, DTD2, DTWD2, DTX1, DUSP10, EBP, ECH1, ECHDC2, ECHS1, ECM2, EFHD1, EHHADH, ELOVL2, ELOVL6, ENHO, ENO3, ENPEP, ENPP1, ENPP4, ENTPD5, EPB41L4B, EPB41L5, EPHA1, EPHX1, EPHX2, ERBB3, ERG28, ERLIN1, ERMAP, ESPN, ESRP2, ETFA, ETFB, ETFDH, ETNK2, EVA1A, F10, F11, F12, F13B, F5, F7, F9, FADS1, FAH, FAHD2A, FAHD2B, FAM151A, FAM169A, FAM20A, FAM8A1, FBXL4, FBXO17, FDFT1, FDPS, FDX1, FECH, FETUB, FGFR4, FGFRL1, FH, FMO4, FMO5, FOLH1, FOXA1, FOXA2, FOXA3, FOXD4L4, FOXD4L5, FRK, FRRS1, FTCD, FUCA1, FUOM, FXYD1, FYB2, FZD5, GALM, GALT, GAMT, GAS2, GATD3, GBA3, GBE1, GCAT, GCHFR, GCKR, GCLC, GCSH, GEN1, GFRA1, GGH, GGT1, GGTLC1, GGTLC2, GGTLC3, GHR, GJB1, GJB2, GKAP1, GLDC, GLRX5, GLS2, GLUD1, GLUD2, GLYATL1, GLYCTK, GNE, GNPNAT1, GPC6, GPD1, GPLD1, GPR180, GREB1L, GRHPR, GRTP1, GSAP, GSTA1, GSTA3, GYG2, GYS2, HAAO, HABP2, HACD2, HACD3, HADH, HADHB, HAGH, HAO2, HCN3, HDAC6, HDHD3, HGFAC, HIBADH, HJV, HLF, HLTF, HMGCL, HMGCR, HMGCS1, HMGCS2, HNF1B, HNF4G, HNMT, HOGA1, HOOK1, HPN, HPR, HRG, HSBP1L1, HSD17B12, HSD17B4, HSD17B6, HSD17B8, HSDL2, IBTK, IDNK, IFNLR1, IL17RB, IL1RAP, IL22RA1, IMPA1, INHBA, INHBC, INSIG1, INSIG2, IQGAP2, IRS1, ISOC1, ITIH1, ITPR2, IYD, KANK1, KCND3, KCNJ8, KCNK1, KCNT2, KCTD3, KHK, KIF12, KIF21A, KIR2DL2, KLB, KLC4, KLF15, KLHDC7A, KLHL15, KLKB1, KMO, KNG1, KRT8, KRTAP9-3, L2HGDH, LACTB2, LARP1B, LARP4, LCAT, LDHD, LECT2, LGR4, LHPP, LIME1, LIPC, LLGL2, LMO7, LNPK, LOC102724197, LONP2, LPA, LPCAT3, LPIN2, LRP1, LRRC20, LRRC28, LRRC3, LRRC31, LRRC8D, LRRC8E, LSR, LSS, LURAP1L, LYRM1, LYSMD3, MAB21L4, MAL2, MALSU1, MAN1A1, MAOB, MARCHF5, MARVELD2, MASP2, MBIP, MBL2, MCCC2, MEGF9, MIA2, MIX23, MLIP, MMAA, MMAB, MMACHC, MMUT, MPC2, MPST, MPV17L, MREG, MRPL14, MRPL19, MRPL2, MRPL32, MRPL41, MRPL46, MRPS33, MRPS35, MSMO1, MSRA, MST1, MT1F, MT1M, MTARC2, MTFR1, MTTP, N4BP2, NAAA, NADK2, NCCRP1, NDFIP2, NDUFC2, NDUFS1, NDUFV2, NEK4, NEK6, NGEF, NHLRC1, NHLRC3, NIPSNAP1, NIT2, NMD3, NPC1L1, NR0B2, NR1H4, NR1I3, NRAP, NSDHL, NUDT11, NUDT12, NUDT7, NUGGC, NUP210, NUPR1, ONECUT1, ONECUT2, OR10G4, OR10G7, OR10G8, OR11H1, OR11H12, OR11H2, OR4K5, ORMDL3, OSBPL6, OSGIN1, OTC, OVGP1, PACRG, PACSIN3, PAFAH2, PAH, PAIP2B, PALM2AKAP2, PALM3, PANK1, PANK3, PAOX, PAQR9, PARD6B, PARP9, PBLD, PC, PCCA, PCCB, PCGF6, PCK2, PCP4L1, PCSK6, PCSK9, PCTP, PCYOX1, PCYT2, PDE3B, PDIK1L, PDP2, PDSS2, PDXP, PDZK1, PEBP1, PECR, PEMT, PEX11A, PEX13, PFKFB1, PGCKA1, PGLYRP2, PGM1, PGM3, PGRMC1, PHYH, PI4K2B, PIK3C2G, PKIB, PLA1A, PLA2G12A, PLA2G12B, PLEKHA6, PLEKHJ1, PLG, PLIN1, PLIN5, PLPP6, PLS1, PLXNB1, PMM1, PMPCB, PNPLA3, PNPLA4, PNPO, POLR3B, PON1, PON3, POR, POTEC, POTED, PPARA, PPFIBP2, PPP1R16A, PPP1R1A, PPP1R1C, PPP1R3B, PPP2R1B, PRAP1, PRDX3, PRDX4, PRG2, PRKAA1, PRLR, PROC, PRODH2, PROS1, PROSER2, PROX1, PROZ, PRPSAP1, PSD4, PTPRF, PTPRK, PUF60, PUS3, PXMP2, PYGL, PZP, QDPR, QNG1, QPRT, RAMAC, RAP1GAP, RARRES2, RASSF7, RCAN1, RCL1, RDH11, RDH12, RDH16, RETSAT, RFFL, RGN, RGS14, RHOBTB3, RHPN2, RIDA, RIPK4, RNASE4, RND3, RNF128, RNFT1, RTL9, RTN4IP1, RTP3, RWDD3, SAR1B, SARDH, SC5D, SCD, SCG5, SCLY, SDC1, SDC2, SDC4, SDHA, SEC24A, SEC24B, SEMA4G, SEPSECS, SERPINA11, SERPINA4, SERPINA5, SERPINA6, SERPINA7, SERPINC1, SERPIND1, SERPINF1, SERPINF2, SFXN5, SGK2, SGPL1, SH2D4A, SH3RF2, SLC10A1, SLC10A5, SLC15A1, SLC16A13, SLC16A2, SLC17A1, SLC17A2, SLC17A3, SLC17A4, SLC19A2, SLC19A3, SLC22A10, SLC22A23, SLC22A25, SLC22A3, SLC22A7, SLC22A9, SLC23A1, SLC25A1, SLC25A13, SLC25A16, SLC25A18, SLC25A20, SLC25A47, SLC27A5, SLC2A10, SLC2A2, SLC2A4RG, SLC30A1, SLC30A10, SLC33A1, SLC33A2, SLC35D1, SLC35D2, SLC37A4, SLC38A3, SLC38A4, SLC39A11, SLC39A5, SLC3A1, SLC41A2, SLC43A1, SLC45A3, SLC46A1, SLC47A1, SLC51A, SLC67A1, SLC6A1, SLC7A9, SLCO1B1, SLCO1B3, SLCO2B1, SLCO4C1, SMARCA1, SMIM14, SMIM19, SMOC1, SMPD1, SMR3B, SNTB1, SOCS6, SORBS2, SOWAHB, SOX5, SOX6, SPAG5, SPIC, SPP2, SPRYD4, SPTLC3, SREBF1, SREBF2, SRP54, SSX2IP, ST7, STARD10, STARD4, STBD1, STEAP1, STEAP1B, STEAP3, STIMATE, STRADB, SUCLG1, SUCLG2, SUCNR1, SUGCT, SULT1C2, SULT1E1, SUOX, SURF1, SYCP3, SYT17, SYT7, TAB3, TADA1, TADA2B, TBC1D8B, TBX3, TCEA3, TCP10L, TDO2, TENM1, TEX2, TF, TFR2, TFRC, TGFBR1, THNSL1, THNSL2, THPO, THRB, TIGD2, TIMD4, TIMM10, TLCD4, TM7SF2, TMED5, TMEM106B, TMEM14A, TMEM14B, TMEM169, TMEM176A, TMEM176B, TMEM177, TMEM205, TMEM220, TMEM254, TMEM33, TMEM38B, TMEM41A, TMEM41B, TMEM53, TMEM97, TMPRSS6, TMT1A, TOM1L1, TOX3, TP53INP1, TPPP2, TRIB1, TRIM55, TSKU, TSPAN6, TST, TTC32, TTPA, TTR, TUBB2A, TXNRD2, UBXN2B, UFL1, UGP2, UGT2A3, UGT2B10, UGT2B11, UGT2B15, UMPS, UNC5CL, UNC93A, UQCRC1, UROC1, USO1, VEGFA, VIL1, VKORC1, VNN1, VSNL1, VWA8, VWCE, WNK3, XBP1, XDH, XPNPEP2, XYLB, YIPF1, YPEL4, ZC3H13, ZFHX4, ZG16, ZNF275, ZNHIT1

Column: oncotarget-06-26729-s002.xlsx-HSC-specific-HSC-specific_genes_N_54
Caption: and 72 annotated genes selectively expressed in HEPs, HSCs and LSECs respectively (Figure 1A; **Supplementary Table S1**)
Genes (54): ADAMTS1, ADIRF, AQP1, ASRGL1, BMX, C7, CHST4, COL12A1, COL15A1, CXCL6, CYSLTR2, DKK2, EDN1, ELN, EMP1, EPHA4, FBLN2, FBN1, FGF2, FILIP1L, GATA2, GJA5, GPRC5B, GUCY1A1, HSPA2, ID4, INHBB, ITGA3, ITGB4, LPCAT2, MEDAG, MGP, MINDY4, MMP2, MSRB3, MYOF, NDRG4, NPNT, PCSK5, PDGFD, PDGFRB, RFK, RGS5, RUNX1T1, SAV1, SOD3, SPARCL1, SSTR1, SULF1, THSD7A, TMTC1, VEGFC, VIM, VWF

Column: oncotarget-06-26729-s002.xlsx-LSEC-specific-LSEC-specific_genes_N_72
Caption: and 72 annotated genes selectively expressed in HEPs, HSCs and LSECs respectively (Figure 1A; **Supplementary Table S1**)
Genes (69): ACKR5, ACP5, ADGRL4, ANKRD55, AOC3, AP1B1, AP1S2, AP2S1, APBA2, BAALC, BFSP1, CA13, CABLES1, CCRL2, CDKL1, CEP128, CLEC12A, CLEC4G, CTSL, DNAJC13, EHD3, FAM174B, FCGR2B, FCN2, GALNT14, GMFG, GNG2, GRAP, HID1, HPSE, ITGB3, KCNK6, LCP2, LYVE1, MAN1C1, MAP7D3, MRC1, MRO, MS4A6A, NPL, OIT3, OLFM1, P2RY8, P3H2, PCDH12, PIEZO2, PIP4K2A, PKP4, PLEKHO2, PLTP, PSEN2, RAB11FIP3, RAB3IL1, REEP1, RFLNB, RGS7BP, SASH1, SEMA6A, SNX2, STAB1, TBXA2R, TIAM1, TM4SF18, TMTC4, USP13, VASH1, VMO1, WIPF1, ZCCHC24
